Paper: PMC10784340 (part 2 of 5)
Source: Rummagene, which extracts columns of genes from supplementary tables. Genes are given as human symbols even where the study used another organism, and not in the table's order.

Column: 43032_2023_1337_MOESM1_ESM.xlsx-Mutated_genes_in_each_group-SN02
Caption: gene expression protein and are predicted to affect the normal expression of the gene (**Supplementary materials**)  Supplementary file1 (XLSX 248 KB)
Genes (366): AMZ1, SQLE, CRLF1, TTLL11, DNAH7, TJP2, CAP2, MTCL1, BPTF, CD58, MYO1D, LASP1, FHL3, TNXB, GPR142, ABR, ADGRG4, ADAM2, SOCS2, CLIP4, SACK1A, FAT4, DNAH1, MLPH, NCKAP5, ALDH1L2, HEG1, BBS1, GIMAP6, SKIC8, ADAMTSL1, CCDC9, FOXD2, ARHGAP27, LFNG, PBRM1, STRA8, KIAA1586, TSC2, YWHAQ, HSPH1, KRT12, MUC6, ZNF229, IST1, NHSL3, ST18, BCR, AGMAT, CDC42BPG, APOBR, UBR4, CPSF1, PYGM, RETSAT, PLEKHA7, LTC4S, FAM107A, PNPLA7, ADCY4, FOXO6, MAP7D1, SPARCL1, RPAP1, DNAI7, KRT77, HMCN1, ABCA2, ORAI1, CTNS, SELENOT, B4GALT5, RHOD, SYCE1L, CNOT1, DNAH8, ANKRD39, RIGI, ZDHHC8, ESPNL, USP2, FGF12, RNH1, CHI3L2, AP3M1, UGT2B15, TBCCD1, ZNF782, KIF2A, PARVB, PAPLN, HOXD8, CDH16, ALPP, DGCR6L, RSPH14, MED1, DGLUCY, WDR72, ARID5B, AGBL1, MCM3AP, COMMD5, APC2, ZNF408, VWA3A, PCF11, SLCO1A2, UROS, CFAP46, MASP2, ANKRD50, POLA1, TRIOBP, CTSV, SPATA31F1, UCP2, NEO1, ALOX15, CYB5R2, MKI67, SPHKAP, SPG21, DDX53, AKR7A2, PTPN13, ARAP2, VIM, PRAM1, TRERF1, RNF17, OR10A7, ZMYM2, MDK, WDR87, NKX2-1, ARMCX4, RFX8, ATL1, APOBEC3D, ANAPC1, PRDM2, MGAM2, FBN1, KCP, HYLS1, RIC8A, ZNF574, DENND4A, MYO3A, OR13C2, HK1, COL10A1, GCK, SHE, CSGALNACT1, DNASE1L2, MAMDC2, ASCC3, VAV3, DOCK3, THAP6, C2CD5, ZNF727, PLEKHH1, IL21R, MYOF, SCUBE2, NCAPD3, CHPF, STIM1, IFNA17, ENDOG, IL10RB, TTN, GLOD4, ATXN3, ACSM4, CD248, SLC26A9, MEGF9, SPPL2C, CD163L1, HROB, EIF4G1, POLR3F, S1PR4, METTL24, SCLY, SRP72, GNAI3, CCDC50, CLSTN2, COPS7B, CFAP44, MYO1H, DNAI1, DRP2, FAM174C, CAMSAP2, ZNF621, CHST11, MICAL3, PARP1, TTLL2, TMEM63A, ZKSCAN1, RPTN, ANXA7, MAGEB2, OXA1L, DYNC2H1, CYB5R1, COL24A1, PEX12, PTPRF, TMPRSS3, ANKRD37, MUC19, DCHS1, MOXD1, SMARCA1, ADAM19, KRT24, TDRD15, RECQL4, SEZ6, PGAM5, CIMIP2B, MEPE, CHAT, DISP2, RBMXL3, PAICS, ALX4, VILL, MAVS, PRTG, KCNK4, TPO, TICAM1, C1orf167, KALRN, AKAP13, ACIN1, ZAP70, EZHIP, BMP2, ITGA8, SLC35F6, MYH1, CRYGA, XIRP2, PLCH2, ADCY3, ALDH2, GPR132, CACNA1E, DUOX1, TRIP10, MUC5B, LRP1B, RERE, PDIA6, STRA6, RPF1, ZNF667, SPATC1, HBB, TAFA3, LAMA2, RYR2, VPS54, PIGG, RUFY3, SDF4, SGK2, SLC26A4, PADI3, ANKRD11, KCNH4, TSHZ1, LAMA5, STRIP2, ZZEF1, KRT3, TMC6, GPRC5D, CEP20, CAPN2, FAM174B, HGFAC, CEP170B, CLEC4F, C19orf33, CPA1, POU3F2, SLC12A8, ELN, CYP27A1, TTLL7, GPR75, SOX30, GAB1, SSUH2, TANC1, CDC14A, RAPGEF4, PLEC, TARBP1, MEGF8, DOCK8, RDH16, KBTBD13, DTNA, PPP2R2B, TMX2, IREB2, TEX44, ADGB, LTB4R, NRAP, PPP1R3B, TAS2R41, KNOP1, DBT, TMEM132A, PDXDC1, FBXL12, INHA, SAMD11, FER1L5, ZFYVE28, FREM1, DND1, RASGRF1, PROB1, CBFA2T2, CYP2D6, TRPM3, ZNF792, PLCD4, ZNF418, PEG10, NEK4, PCDHGB4, C14orf132, SUGP2, SHROOM2, IQSEC3, LGR6, LYPD5, CDH23, GPR158, FBLN7, BRD8, SCN5A, WDR49, UNC5B, SACK1H, NEFH, ART4, MYPN, RBM12, TRAM2, ZFHX2

Column: 43032_2023_1337_MOESM1_ESM.xlsx-Mutated_genes_in_each_group-SN03
Caption: gene expression protein and are predicted to affect the normal expression of the gene (**Supplementary materials**)  Supplementary file1 (XLSX 248 KB)
Genes (373): MAST4, ANXA7, A2M, PHF2, NUFIP2, MRPL40, FBP2, CUBN, RANBP6, TRPM1, CD276, OBSCN, DPP7, COL5A2, SRD5A1, PSD, PIK3CG, H1-2, MUC16, CHL1, COL7A1, ASB4, DUOX1, TANGO6, CDC50B, JMJD4, MDN1, AFG1L, ACE, NCF1, KIFAP3, CIB3, BPI, ARSK, SLFN14, HNRNPAB, CDHR2, ABCA13, KDM1B, NUP188, IPO4, ZNF598, DOCK10, RSAD2, POLD1, FCRL2, BPTF, ADARB1, GRAMD2A, MYBPC3, SNTB2, OR5D18, NGFR, WDFY4, FIGNL1, ACTL8, DNAH12, ERICH1, MYEF2, FRK, NAT10, ATP4A, REXO1, DAZAP2, LRRK2, DNAJC13, CFAP92, WIPF2, OR2S2, PDE4C, EDC4, ANAPC5, OR13A1, TLN2, FBXL6, ZNF618, SYNE1, SPO11, AMZ1, SELENON, NAP1L3, NDST4, GOLGA6L2, POTEE, OR10H2, NGEF, GOLGA5, EHHADH, STK17B, UBASH3A, ARL9, P2RX5, NBEAL2, NACC2, FRAS1, EPHA6, IPO8, OR13F1, DPPA4, USH1C, ADH7, AKR1B10, KIAA0319L, MRO, H3-4, TULP2, BEND5, ZBTB21, KCNAB1, WNT7B, DNMT3B, MAN1B1, PAQR6, NUMA1, CXXC4, HTT, SIGLEC11, PCDHA11, ID4, SORL1, MCOLN1, ZNF600, GRAMD2B, FGFRL1, EPB41, TBC1D19, MYOZ1, TATDN2, RASA2, ZNF236, VEPH1, YIPF5, GOLGA2, LYZL6, TDRD15, DPYS, LRRC7, ZNF628, DHRS7, IFITM5, TYR, BRINP3, RALGAPA1, RNF34, PLEKHH3, TATDN1, NAF1, MINPP1, CNTROB, POLG, RSPH3, HPN, ZDHHC13, MOBP, HIGD2B, HERC2, TJP3, SPTBN1, MST1R, VNN1, CCDC28A, GRM1, KRT3, ACO2, TAOK2, SRMS, KRTAP16-1, NUP160, FAM181B, DMTN, PDIA6, LMNB1, ANKRD39, IHH, PCDHGB5, FAT3, SIK3, CMYA5, MYH3, PKD1L1, ZNF180, CPEB2, ANKRD36C, DMD, PUS7L, OR4A15, UBE3C, TMCO6, EML4, OR52I2, OR13C4, B3GALT1, CSMD1, HMCN2, ARHGEF39, ZNF200, FAM32A, SAAL1, CCNJL, PLCD1, ACAD10, PGM3, TNS2, GSAP, ARHGEF15, SUN1, CACNA1A, OPLAH, AASDH, ZNF615, GTF2E1, ABCC12, USP40, ILF3, PRR14L, ZNF347, NCKAP5, OR9A4, PRPF40A, C1orf167, GP1BA, ZZEF1, DCDC1, TRIM4, C2CD3, PAX3, NOSIP, JRK, HECTD3, C20orf173, PTK6, GALNT10, ELMO3, SMG7, VILL, CCL4, FMN1, SLC22A2, RGS5, ZNF417, ATP9B, STYXL1, PRRC2A, IGSF10, MYO1G, ZKSCAN5, KIF26A, CENPE, ARID4A, KRTAP1-3, GPI, ZNF446, ALDH3B2, PPP6C, MTF1, HTR3E, PDPR, KATNIP, PCSK6, ERICH3, PCARE, FRMD4A, ANXA11, G3BP2, GALNTL5, SH2D4B, DCC, BIK, CELSR2, ENKUR, SDF4, ATXN3, HSPA9, TRIM71, AQP5, CAD, OVCH1, GID8, FLT4, UBE4B, DUSP15, NOL6, MAML3, DCT, WIPF1, NHERF2, CADM4, NNMT, TMPRSS15, SUPT6H, IQCC, LRRC45, PNPLA4, TTN, TBC1D12, GTPBP6, NOC4L, RDH10, ADAM28, ASTN2, ARMC9, OR1D4, GPR146, VPS18, PRSS35, CEP68, NOTCH3, KCTD21, MEIOSIN, AXDND1, AVIL, LRRC69, DENND2C, MMUT, CHGB, CRYBG3, ASAH1, CFAP20DC, AMBRA1, MCM10, FSTL4, EYS, CREB3L1, PEX6, USP8, NUP210L, SLC12A9, MGME1, ZMYND8, HEATR1, MAP3K13, LRRFIP2, ARHGEF40, RELN, TRAP1, COXFA4L2, TNN, PLCL1, FBLN7, SDC4, MAFG, GAPVD1, RASGRF2, CCER1, ZBED11, USP54, RASSF2, CPA2, ADCY7, ARHGAP21, MARK3, AGAP5, LAMA3, SLX4, MMRN1, PPP1R2B, TTC7A, DCTN1, CAPN9, KIF7, LRRK1, PLEC, ADGRV1, HEXA, COL20A1, SLC5A9, SLC26A4, OR51G2, FOXD2, CWC15, CSRNP2, BRD10, KCP

Column: 43032_2023_1337_MOESM1_ESM.xlsx-Mutated_genes_in_each_group-SN04
Caption: gene expression protein and are predicted to affect the normal expression of the gene (**Supplementary materials**)  Supplementary file1 (XLSX 248 KB)
Genes (359): ZW10, PLEKHG5, GPX6, PLAT, AACS, NIBAN3, MYCT1, OAS1, WASHC4, TRPC1, SON, WDR1, EPS15, PLAAT3, HID1, PRDM6, NT5C2, CNTN3, PRTG, FDFT1, TP63, ABHD17A, DHRS4, MYOF, BPTF, ATAD3A, COL6A2, THSD7A, GPR146, SNX29, LAMA5, DVL2, ASTL, ZNF365, WSCD2, CYP4Z1, TMEM191B, SPG7, HSPG2, CACNA1F, NUDT19, KRT34, KCNU1, ITGB5, SLC1A6, BTBD2, OR10J1, KIAA1614, NKX2-1, PDE6B, HIP1R, TTC23, NXF1, NBPF10, NDUFS1, HELZ2, RBBP6, ITFG2, SLC2A13, ZRANB1, GMPPA, PNLIPRP3, ZNF521, OTP, SEMA3A, MYC, IST1, PLOD2, VRK2, CAND2, SYNJ1, RABL6, CLIC6, UBR4, VSIR, ANKLE1, UNC13C, BAHCC1, DMD, GCNT3, KPNA7, OR4C16, DRC8, WDR64, ILDR1, PIGT, SNAI3, UBE3B, CROCC2, SH2B3, DENND4B, CCAR2, CHAC1, POLL, PLCG1, ABCD3, SPEG, UBA6, FGF22, MROH5, SLC7A1, CYP3A4, ATP10A, CHMP7, ELAVL4, CDAN1, ZMIZ2, DCP1B, FAM20C, SPACDR, FOXN1, ERBB2, MME, DRC1, SIPA1L2, DCTN6, VAV2, GABRA4, SEC16A, SYF2, NEB, WDR97, CCDC73, TCIRG1, GPRIN3, DDX60, SPTAN1, PITRM1, SORCS1, FPGT, DDX31, GOLGA6L2, PARP15, KRTAP9-2, RECQL5, NRSN2, CRELD1, GOLGA4, PERM1, KNL1, RGS12, DOCK6, RNF148, ZDHHC17, LAMC1, C6, TARBP2, ZNF644, DCAF13, PRRC2B, CKAP4, TCERG1, NAV2, GALR2, GRM6, RBM12, DYNLT2, MUSK, GGCX, EBLN2, PSTK, FBRSL1, ZNF107, FNDC1, POLB, PSME4, PCDHGA8, PHLPP2, RECQL, IQCH, EXOC3L4, RNF144B, ATP9B, MTHFSD, RABEP2, MYH11, SZT2, BLTP2, RNF152, ABCB5, CPLANE1, TRIP10, FANCM, SCT, LCORL, RFC2, DDX11, POLE2, TMEM204, DHTKD1, ATF7, SEC23B, MAGEB16, RSL1D1, UBXN11, VPS8, ADGRV1, PLA2G15, LRRD1, HERC2, TIGD3, SERPINA9, CSMD2, CARM1, NOS1, CACNA1C, PCDH15, AOC1, NFAT5, XPR1, ODAD2, AEN, GSG1L, ZNF821, ACACB, RTCB, OTOG, DPP10, C20orf96, CFAP99, MCM3AP, RILP, WIZ, DNAH12, STAG3, ADAM11, GRIP2, CHIT1, ZBTB24, CEP170B, TPRA1, MYOZ1, SNX9, BCR, OBSL1, CYP27C1, DUOX2, DOCK5, PPARGC1B, GPRIN1, EVI5, PSMG2, IPO5, FLVCR1, HOXD8, PBX3, NEUROD4, COL6A3, MST1R, TUBB1, CAMKK2, MAP3K19, CELA2B, CUBN, VCAN, HEG1, ATXN3, PPP3CB, XPO1, TMEM79, PRDM2, HSPA12A, PLCG2, NELFB, LRRC74A, EZR, MTFR2, CPS1, ABLIM2, CRAMP1, ANKRD18A, CGN, ZNRF3, ADAMTS9, EBF3, PROZ, TSLIG3A, OR6C1, BLVRB, PPM1J, PDE4DIP, LUZP1, DENND2A, RNF130, ZNF853, TRPM2, AMOTL2, PPP1R9B, PPIL4, ENAM, PRR14L, MET, OR13H1, RHBDF2, ANKRD35, RABGAP1L, MAN2B2, CCDC85C, NOP56, USP16, PIGB, FOXJ2, FAM186A, KANSL1L, MUC16, PCDHA3, FAU, YWHAB, R3HCC1, BAZ2B, PLOD3, CHSY1, PLCB1, OR1L6, ESCO1, ENTREP1, SERPINA2, UBE2K, SPATC1, RSU1, NR1H4, STAM2, DNAI1, KRTAP4-3, PLIN2, ALMS1, ARHGAP23, CFAP45, SYT17, AKAP13, ERVMER34-1, SSBP3, PNPLA7, ARHGDIG, TRAK2, FGD5, TRIM16, AKAP6, VSIG2, OR8U3, SERPINI2, DGKB, CHMP4A, SAP130, MUC17, ANKRD1, NFKBIB, ADAMTS4, LAX1, NBEA, POLR1E, EPS8L2, ADGRE2, RIOK3, CAMLG, ZNF808, FIZ1, DNAH11, TNRC6A

Column: 43032_2023_1337_MOESM1_ESM.xlsx-Mutated_genes_in_each_group-SN05
Caption: gene expression protein and are predicted to affect the normal expression of the gene (**Supplementary materials**)  Supplementary file1 (XLSX 248 KB)
Genes (333): DENND2B, FAM174B, TPSD1, OR6N2, HSPA1L, ERICH3, PAK4, RDH13, EML2, TDRD15, KRTAP19-3, PLEC, SSRP1, ANAPC1, AHNAK2, CEMIP2, ADAMTSL3, ADGRF1, PTPRA, ADAT3, CROCC, CYB5R2, SLC12A7, NMS, ATP8B3, SLC17A2, LRRC28, PATL1, SWT1, MS4A2, OR10W1, ATP2C2, TMEM273, ZNF569, OR2L5, SLC27A3, BICRA, CHML, DENND6B, APOA4, GCM2, CELSR1, SIRT3, PREX1, SHC2, LTK, MMP20, ERN1, ABCC10, CHD9, CD177, GPNMB, COA8, ARHGAP21, SAP30BP, TARS3, RBM24, SEMA4C, AVIL, RPE65, THEMIS2, EPHB4, ATPAF1, OR4C12, PKN1, APOL4, MUC19, SRCAP, HERC2, GOLGA8M, RASAL2, SORL1, SPON2, BTN3A1, EPG5, ODAM, TM6SF2, TXNDC11, TTN, POLD1, CRTC2, NWD2, TARM1, KALRN, TTC29, ALPK2, DYSF, TIPRL, HOXB13, PIGG, DOK1, NCKAP5L, TNRC6A, NEU3, TANGO6, RGPD2, YARS1, PHF21A, NEK4, KCNH6, PGRMC2, IGFN1, MDN1, BMP5, MRPS7, DNAH3, THAP11, DLL1, NEFH, MYOCD, SLC10A5, KIF1A, TMOD1, SLC18A2, EIF3F, GPR162, WASHC2A, KRTAP4-3, RFC1, SIGLEC1, SALL3, LRRTM1, C6orf52, TRIB3, IMPA2, CARMIL2, DNASE1, IGF1R, CCDC87, EGF, CRISP3, NKAPD1, LTBP4, MEX3B, DNAJA3, CDSN, ADISSP, SPTBN4, NOC4L, NOBOX, ATP13A3, ADGRA1, MYRIP, NT5DC4, AGAP1, ZNF432, SWI5, ITGAE, SGCA, COL6A5, ABCC8, CPS1, KMT2C, TRMT13, FLII, CBR4, L3MBTL4, KAZN, CCDC90B, ZDHHC2, FNBP1, POLI, TCN2, VWA5B1, CALHM6, NBPF1, ATP8B2, CADPS, ADAM28, ARHGEF39, PKP1, PANK2, KNTC1, MUC16, RAPGEF5, ABCA1, SH3BP4, AGBL1, SGSM3, PLEKHM3, GPR155, LNP1, CEACAM8, UBXN11, SEC24B, SDHAF3, NPIPA5, VCAN, ESRP1, PIGS, GLYATL3, LRP1, SLC66A2, TSPO2, PDGFRB, FREM2, BAIAP2L2, OGFOD3, ALG3, PINK1, GET4, ZFYVE16, CYBC1, FHDC1, PSD, RECK, FN1, UBXN1, SLC4A9, KATNB1, TDRD1, SZT2, GLYR1, FCGR2A, GP6, ST6GAL2, NDUFB7, ARHGAP33, EPHA10, TDRD6, PDE4A, TENM2, COL21A1, CENPU, CSTF3, COL25A1, ANKRD11, LRP2BP, LRP2, RINT1, IGFALS, ASAH1, ZNF292, TRIOBP, TESMIN, BCAR1, ALMS1, CDHR5, TNXB, ABCB10, CBLN4, DCAF13, STEAP3, GCGR, DEPTOR, DOK3, DPM1, TNFAIP2, ADAMTS14, PGLYRP1, TLCD3B, ADGRB3, AGO3, FAM47C, TTC17, IGSF22, CASQ2, TRANK1, PGLYRP4, SH2B2, TPSG1, DST, DCHS1, GOLGA6L2, MYOM3, TBC1D5, CACNA2D2, SSH1, CIMIP2B, SLC22A3, TTC21A, ZNF503, MRTFA, PCED1A, R3HDM1, SF3B2, CHAT, MTG1, LRP8, CYP2A6, SLC66A1, NCAPG2, IL32, MRPL22, SPNS2, TECTA, ANXA11, IRAG1, ATXN3, CHRNE, HSF4, CCNL2, LHCGR, GPAA1, LRRC59, SRD5A3, FNDC9, RBL1, FANCG, SPC24, PHF3, DNAH2, TRIM47, MSH6, RPIA, IST1, WDFY3, CSF2RB, XDH, EPS8L1, TRIP10, MMP8, CGNL1, ELAC2, ACAN, PLA2R1, PCMTD2, PNLIPRP3, ZNF624, CCT2, OBSCN, TBCK, MTSS2, KRT75, MAPK6, MAPK8IP1, BPTF, CERS4, NUP85, COL4A1, DNAH10, NPTX1, ATP6V0D2

Column: 43032_2023_1337_MOESM1_ESM.xlsx-Mutated_genes_in_each_group-VC01
Caption: gene expression protein and are predicted to affect the normal expression of the gene (**Supplementary materials**)  Supplementary file1 (XLSX 248 KB)
Genes (329): GOLGA8M, IFT74, FLNB, ANAPC5, GBP5, FCGBP, TCP11L2, CHD9, NLRP12, TTC17, CKMT1A, TAOK1, POLA2, TAF1L, PCF11, ALDH18A1, RBM12B, ITIH1, PPID, UBA7, ZAN, DBT, VSTM4, SLC20A2, ZNF683, PRP4K, MTHFSD, ABCB11, KIF20B, B4GALNT2, MICAL3, RNF123, SNAI3, CD82, MYH6, EFHB, STK10, CYP4A22, ANKRD33B, FZD5, PAX8, DLGAP3, PLA2G4F, HMGCL, EPHA1, PCYOX1, SLCO1B1, DHRS4, PLXNA4, CNGB1, XYLB, EPHA6, TANGO6, MUC19, ZNF512B, ATG4B, COL9A1, GTPBP6, OTUD6A, KIF7, SBF2, SEMG2, RIPOR3, PTCH1, NMUR1, CDC42BPB, ACAN, TTC1, CKB, LAMB2, RAPH1, RP1, TIAM2, FGGY, SLC27A3, TENT2, PGAM1, PIERCE2, FBXO45, MUC16, PRSS27, SFSWAP, MCM2, EXOG, CHST15, SVEP1, SSX2IP, MX1, ACAA2, PRKCI, FAM174B, FMO2, MESP1, IFTAP, VWF, APBA3, GPR84, NOL10, MOSPD3, TPRX1, GLT1D1, IST1, PGBD5, ANK1, CEBPZ, DSCAML1, ANKRD31, ZNF684, SLC2A9, COBL, TCEANC2, HDAC10, DSG4, MEDAG, UBE3B, FNDC1, ATP6V0A4, WDR55, NTN1, ERBIN, SLC2A7, UGT2B15, MGLL, SH2D5, TESK1, PABPC3, SPTA1, HPGD, DSCAM, EDEM1, ZNF746, ZDHHC21, DNAI7, FUT3, DCXR, MSMP, MITF, OAS3, RFXAP, PRDM16, TSHZ2, POC1A, ZNF572, ZNFX1, PPP1R37, CATSPERT, ACRBP, KIF26B, ABHD17A, MINDY4, ABCC4, DTX2, ARF4, UPK2, ADGRL1, IFRD2, AHNAK, MRPS14, SGK1, USH2A, QRICH2, CEACAM5, GSPT1, HECTD1, OR13C2, SIRT3, ATAD5, OR2T11, PHKG1, EHBP1, RIPOR1, PTPN23, TEX47, USP19, SPIRE1, UNC5B, FEZ2, ZFAND1, GPRIN3, FAT4, ADAMTS18, ACTR3C, ZNF521, UBR1, SACS, SLC22A25, CRISP3, PDE4DIP, PITPNM2, ZSWIM4, TMPRSS9, CHRAC1, OR6C1, SHANK2, UTP14A, RAD51D, NBAS, KMT5C, MEF2A, EYS, TTN, GPR63, SPIRE2, ATXN3, WNK1, LBP, ESAM, VPS13C, FLG2, PDSS1, COL6A6, AHNAK2, CLDN17, AMACR, MSL1, AOC1, MSH2, VASH2, CABLES2, PXDNL, IGFLR1, CATSPER2, TAF1A, ADGRG3, CCDC142, EHHADH, LINGO4, RSPH9, BAZ2B, SLC45A2, MCPH1, ADCY10, HEATR5A, ABCA13, OR7C2, STXBP5L, TPRA1, ADGRF4, UBXN11, TENM4, SLF2, LRRK1, PPP1R2, CFAP77, ATP2A3, FANCF, ZNF853, ADGRV1, RECQL5, KRT33B, KMT2C, TDRD6, BSN, ZWILCH, SGK2, KIAA0319L, TMEM87A, GNAO1, SORCS1, POLR3C, ARHGAP31, SHLD2, GAD2, SGSM1, NT5DC4, MINDY2, ROCK2, SYNPO2, ABCA10, ANKLE1, ADARB2, BABAM2, COL6A2, PTPRM, MGARP, DNAJC13, CHCHD2, WDR3, HSPBP1, CELSR3, RAD50, MTDH, YBX3, DAG1, SPATA20, PIAS2, NUMA1, FREM2, C21orf58, LEKR1, WNK3, GPR179, KCNH8, ACIN1, TRAF3IP2, PARP12, HAP1, TIMELESS, CDHR4, H1-4, FMN2, C9orf72, VCAN, ZNF135, SOX14, SLFN13, TTLL5, P2RY6, PIWIL3, PCSK4, FAM135B, FBXL3, SAAL1, FBXO34, B3GALT4, PDE11A, SERTAD2, NGEF, WNK4, ZNF25, DUSP16, MAG, AOX1, ANKRD1, IGSF11, VLDLR, DUSP19, AKAP9, PTGIS

Column: 43032_2023_1337_MOESM1_ESM.xlsx-Mutated_genes_in_each_group-VC02
Caption: gene expression protein and are predicted to affect the normal expression of the gene (**Supplementary materials**)  Supplementary file1 (XLSX 248 KB)
Genes (361): GOLGA8J, PGGHG, SLC35G4, PDE3B, SLC38A8, TRAK1, AMT, ARAP1, CORO6, TBX15, OR4S2, NRIP1, KBTBD4, HRNR, OBSCN, ABHD17A, COG7, TPR, FDFT1, MED24, PUS3, MUC2, NPEPPS, ADAMTSL3, GOLGA5, HNRNPA1L2, MCCC1, ADGRE5, PIWIL3, SORBS3, LTBP2, GCGR, FN3K, TBC1D26, ATXN1, SLC16A1, RPS6KA5, RAPGEF3, MROH2B, SMTN, COL5A1, COL4A4, ZNG1A, MFSD8, AFAP1L1, GIT2, PARD3, ELAPOR1, CACNB2, CLEC5A, USP47, DCLK2, MKI67, ATP6V0D2, DPH2, NOL8, PLXNA2, CLDN14, RAB3GAP1, TSKS, EPS8L3, NKAIN2, IL17RC, GRID1, WDR27, SLC25A16, ABCA12, KRTAP5-7, KNTC1, POC1A, CD200, SLC22A6, KRTAP5-5, ZNF215, PANX3, ACTR3C, PDC, HTR3B, MAML1, KIF26B, MEGF11, JMY, OSBPL8, CHD9, CDC20B, PRELID3A, KLB, PRSS16, DCT, SERPINA9, SACK1D, SCN1B, NOM1, CLN6, XIRP1, XRCC4, GFI1, MANBA, ACSM1, OR13C5, TNRC6A, SARDH, YBX2, MUC16, ABCA7, CST9L, EFCAB3, KIAA0040, KATNAL1, CUEDC1, XRN1, ZBTB21, TREML1, HYAL4, DLC1, ILDR1, DNAH11, NUP98, RAI1, SLC43A2, ATXN3, SBF1, ADAM21, COL6A2, GRIP2, PTPN7, ZNF254, MYBBP1A, EIF4G3, TRAP1, PDE11A, CACNA1A, DHX32, CEP41, ERI3, ACTL7A, ITGB5, WDR81, DBT, IFT20, FAM78A, GPR135, AP3B1, KRT37, DNAJC10, NSD1, AOC1, TPP1, CCDC71L, VAC14, COL18A1, MUC6, NNT, PIK3R1, TBC1D24, TRPM1, NSFL1C, NFYC, GOLGA8H, TAL2, ADH1C, RASGRP3, JHY, COL5A3, RBM6, OBSL1, DAP3, OR2T33, MCAT, TATDN2, SPN, DNAH5, CARD9, ZNF792, THOC3, ASH1L, ANKRD26, BBX, ART5, CCDC9, VPS13B, MRC2, AFTPH, CES1, KLHDC2, NOTCH4, DAGLB, EPB41, MTERF1, UBXN6, TRRAP, DMBT1, RSPH9, MICAL3, RASSF9, AADACL4, SEMA3D, SOS2, CBR4, SLC9A3, PRR23B, NCF4, NEIL1, ARMC5, AQP12A, MTDH, TGFB1, TGOLN2, HECW2, VWA8, TUBA3E, BUB1B, SUSD1, IST1, AFAP1, MED13, OLFML2B, ATP8B1, SCARF1, POMC, PRAG1, EVX2, SAFB, CD151, ACACB, ALMS1, RIN1, UGT2A3, INA, PDZD2, FSTL1, FAM174B, BAIAP2, PPP4R1, CLTRN, GOLGA6L2, ADAM12, OR51G2, RIPOR3, PPFIA4, B3GNT6, CCDC182, TJP2, CNRIP1, SPACA9, HEXA, TNC, RELN, CDHR5, DNAH12, KRTAP10-3, SH3YL1, PKD1L1, BID, OTOF, KLHDC7A, CAPN10, FARSB, TBC1D21, MX2, EFCC1, KLHL29, ETS2, TNS2, ABCD4, KRTAP1-3, CLCN1, CAPS, TMPRSS7, PAX2, STK32C, WLS, F9, NCKAP5, HOOK3, DST, PHLPP1, TRPM3, HDAC10, FNDC1, IKBIP, CLEC2D, MACF1, TBX2, OR8H2, DNLZ, CYP4F3, TUBGCP3, KCNG4, WFS1, ZNF500, ATG9B, OR51L1, IQGAP1, FOXK2, SLC12A2, C1QTNF6, XIRP2, ZAN, DDI2, ARHGAP33, SYNJ2, TRIM7, CCDC177, DUSP14, LHX9, VGLL2, CHSY3, NPIPA5, EML6, SNX31, ALOX5AP, SLC2A4, CSMD2, LRRC40, UNKL, ART3, EMILIN1, APBB1IP, MROH7, MERTK, S100Z, C2CD5, SH3PXD2A, DPF3, PRDM9, EML4, ATP5F1C, HYCC2, CSMD1, SART1, FAT3, FCN3, PPP1R37, EFCAB5, MINK1, PITRM1, HAPLN4, PSD4, WWOX, ZZEF1, SOS1, AMPH, FLG, HIRA, MYOD1, DOP1A, WNT5B, SPATC1, IFNA8, AHNAK2, TMEM268, PCSK6, DNHD1, PTPN18, ASMTL, BMP1, CLEC4E, ARID4A, KERA, VPREB3

Column: 43032_2023_1337_MOESM1_ESM.xlsx-Mutated_genes_in_each_group-VC03
Caption: gene expression protein and are predicted to affect the normal expression of the gene (**Supplementary materials**)  Supplementary file1 (XLSX 248 KB)
Genes (357): PITPNM3, XYLT1, ZNF787, ZNF541, POC1B, GC, MMP28, EIF3I, RAB11FIP4, BRI3BP, LINGO2, NUGGC, TTC17, ABHD1, CYP24A1, DNAI7, FCN1, HSPG2, CHMP5, AMPH, GOLGA6L2, TBC1D2, MAST3, NOX4, FGD2, FAM174B, LRRC61, SEC63, SEC24D, C1QTNF9, MEX3C, KLHL1, ERG28, OR2S2, LPAR5, LRRC1, ZNF169, TTLL4, EP400, JKAMP, PINK1, KMT5C, MRPL22, CD93, AHCTF1, ACACB, PNMA8B, ATP9A, ZFPM2, TNR, FOXJ3, GRN, PCDHB3, LAX1, NPIPA5, VPS16, ZNF850, RAG1, LDHD, PROKR1, SCAMP5, IST1, AHNAK2, PPFIBP2, NR1H2, TRPM2, KIF26A, FAT1, RNFT2, CA5A, ZFP14, GLS, RPGRIP1, MGMT, KIAA0040, IP6K1, EML5, ABCA7, TLR1, COQ6, CDIP1, SASH3, CPT2, CEP63, FBXO27, JMJD7, ZNF534, OR2W3, SETD7, BRMS1, PDE8A, OR4A47, OR6B2, CRYGA, EFCAB8, PTPN22, SGK2, PPP1R36, RRP12, LAMTOR5, FLCN, CCHCR1, COL14A1, ARHGEF37, PIDD1, MAPK8IP2, DRD5, CEP170B, CDKAL1, ANTKMT, EPHA6, MYH7B, MYBPC3, GALNT5, PCDH15, ENDOV, OR4D6, SLC16A5, PDC, LCP2, USP54, LRPAP1, PEG3, CXCL16, SAA1, ACTR3C, FLVCR2, LRRIQ3, VPS13C, LNPEP, LAMB1, RIC8A, DLC1, IQGAP2, SNRNP48, BAZ2B, SANBR, DNAH5, DNMT1, ACKR4, GSK3A, SLC6A6, PKHD1L1, FBXO6, GABRR3, CRIM1, GGA3, CHEK1, TRPM4, ZNF500, ATP2A1, TM6SF1, DCP1A, IRF2, SLC8A1, CCDC191, ZFYVE28, VSIG2, AKAP13, ANK3, CUBN, SLC26A9, TNS2, ATIC, SGCZ, CWF19L2, GYS1, DNAJC4, PKD1, PLEKHA5, ODF2L, RNF123, SYNE1, MPND, MTG1, G6PC3, NT5DC4, UNC93B1, IRX6, DBT, NEFH, KIAA1217, CPLANE1, OR1J2, NR2C1, EPB41, DNAJC22, ZBTB1, C14orf93, MYO7A, KNDC1, RNF152, CCDC92, EIF4G2, C1QTNF9B, HOXA11, SPATA31E1, NUP188, RAB37, DTHD1, SPATA20, CCDC50, ARHGEF18, NDST4, COPS7B, SH3TC2, CNTFR, MCPH1, DNAAF5, ABCA4, GPRC6A, VAV1, JOSD2, LAMA5, RAB34, R3HCC1, LMTK1, MSLN, SIPA1L3, PADI3, KLK11, RTTN, QTRT1, RELB, KRT35, TSC2, NOL10, CFAP221, ACTL7B, MAP4K2, DLL1, WDR6, PIK3C2A, SCNN1D, TTC6, NPEPPS, MAK, PRMT2IP, WDR17, SLC38A11, BCL9, POM121C, PDCD11, EPHA1, HMHB1, FAM167A, NBEAL1, RAPGEF3, CDCP2, SAFB, OR1D5, KLHL35, RNF213, OGFR, PELO, CNOT12, NEO1, SCN9A, CACNA1G, RAET1E, GDF9, TDRKH, PHF2, SLC35F2, KALRN, SMTN, IL17RA, MCM10, DENND4A, MUC16, GALT, LRCH4, GLI3, ELMO3, CPNE1, COL1A2, CPT1B, ZNF716, STXBP5, FIZ1, NEB, TLN2, OR10H5, CFHR4, UEVLD, TNRC18, CBFA2T2, ANKAR, SLC22A25, PRKAB1, MYOM2, ARL13B, TSBP1, MRPL57, CCDC66, MYH7, TANC1, BPTF, VRTN, NOP16, ATP13A2, TRAK1, IPPK, FER, SLC7A8, DMKN, PGR, PGBD2, ABCA9, VPS13D, DHX33, ADAMTS19, WDFY4, TMEM215, EPS8L2, MDH1B, RRH, NUP153, CEP43, NEU3, PPID, TMT1B, LOXHD1, CD28, NEK3, AMELX, MC1R, PLEKHG3, ZNF521, CEP112, CASQ2, CCDC78, CATSPER2, CCDC177, LRRTM1, CNTN6, SHANK2, SEC22B, FYB1, HDHD5, CBR4, ROR2, MYRFL, L1TD1, TENM3, ESPNL, USH2A, DAPK2, CST3, GOT2, CENPT, ASCC2, CHID1, FBF1, RIPPLY1, ZNRF4, CASP8AP2

Column: 43032_2023_1337_MOESM1_ESM.xlsx-Mutated_genes_in_each_group-VC04
Caption: gene expression protein and are predicted to affect the normal expression of the gene (**Supplementary materials**)  Supplementary file1 (XLSX 248 KB)
Genes (361): BLTP1, LAMB2, IGFBP5, MYH4, KRTAP5-3, ZNF786, GP1BA, LRRK1, SELENOO, FBN3, CRB1, TRIP10, TRAPPC8, GOLGA6L2, CYP4F22, SPATA25, CYP19A1, HTR2A, COL11A2, SERPINA10, FNIP2, ITGA8, CTDP1, NOBOX, ACTR3C, MYO1G, AOX1, MYOM1, ASXL3, LHX4, CALML6, RAB32, CYP2C9, DENND2B, KIF14, ORAI1, TIMM10B, ITIH3, TTLL4, GOSR2, ZMYND8, PTPRM, HEATR6, CHRND, OR51F1, DPPA4, MARF1, SEMA6A, CDH23, THG1L, DPP9, FASTK, AHNAK2, MADD, PRSS55, ANKRD35, TP53BP1, NAPRT, OGDH, DDX59, CC2D2A, CDK12, DNMT3B, SYCP2, EMC10, SCLT1, TTC13, PTPRB, KIAA0825, MGRN1, MAN2A2, ZNF584, ANTXRL, LRRC40, AMZ1, UROC1, GRIK4, TPCN1, OR4F6, NCOR2, NOD1, SIGLEC15, RECK, TTC21A, ADGRF1, MYO15B, ABCG4, LTB4R2, S1PR3, MPND, POMGNT2, OR11H7, KIF5B, TRIM16, OR10G3, FREM3, TIAM2, SFXN1, SURF4, USP24, STAG1, CDYL2, UGT3A1, ACTN3, HTRA4, NEMF, MUC16, LAMA1, TICAM2, SERPINA5, CBR4, RERE, PINK1, RPGRIP1, TADA2A, COL1A1, CACNA1S, BTK, TRAF1, OSBPL6, RNFT1, TENT5B, GCNT3, KRT6C, ZRANB1, ANKRD30A, FRYL, CWC27, ZNF518B, DSPP, SKOR2, NADK, STK38, AKAP17A, MEGF6, RAPGEF2, GPR156, CIMIP6, EQTN, OR4N4, SPATA13, LAMC2, NCF1, NXF1, LOXHD1, MGA, NFKBIB, SLC25A2, VPS13C, RING1, PCDHB14, CSMD1, HS1BP3, GABRG1, CNIH3, ACSF3, IGSF3, XDH, OR52D1, MYBL2, IGF1R, ZNF343, IPO8, IFNL1, MAGEL2, MAP7, ABCA13, NWD1, SLC2A10, IQSEC1, PGAP6, PLCH2, MCM3AP, CYB561, LRP1, AVPR2, SON, WDR35, KIAA0040, ADAMTS14, LRRIQ1, AKAP13, CRYBG3, CFAP52, MAPK12, DGKG, COL9A2, MSH3, OR4A16, PROKR2, LCA5, HEATR5B, C1R, TSPAN8, MAP3K6, HEPACAM, TARS3, TRDN, OSBP2, PCCB, SLC35E2B, ADAMTS17, NFASC, ZNF101, ADGRG7, ATAD5, TNS1, GPD1, SPATA21, SLC10A5, TNNT1, CCBE1, ANKRD36, DLEC1, FOXN1, HOGA1, SACK1B, PSMC3IP, CROCC2, GPR17, CACNB2, DTX3L, CYP26A1, PROCR, ACTL8, SPTLC2, THBS4, SUCLG2, EDA, MYO9A, ENTPD8, LSP1, KIFC2, CABP2, ZMYM1, RNF24, ATAD3B, PPP4R3B, KLHL29, SALL1, AOPEP, OTUB1, METTL23, CAPN3, RARS1, ZNF772, LBX2, OR4K2, FOXB2, LPO, COL6A3, HSP90AA1, ESAM, NCOR1, CDHR5, PERM1, CTNNA3, INTS11, ADAP1, TCHH, CLSPN, PLTP, MINPP1, LIAT1, OR5AU1, CPNE3, IZUMO2, TTC16, ABCA2, ERCC2, HHIPL2, ARRB2, MTBP, RBP1, ERV3-1, CTLA4, VWA5B1, CLCN6, TLN2, GPX7, FHIP2B, MICU2, IQCN, SPATA17, PLXNB1, ELMOD3, CEP89, AKR1B10, TTN, PRIMPOL, MMP11, RPF1, BPTF, NEIL2, MCCC1, DNAH11, RPS6KA5, UPF1, RAET1G, SH2D5, FOXS1, PSD4, CMA1, SEC61A2, CPB2, ADAMTS20, TDRD3, RAX, ANO7, ZNF527, MRPL44, LGR6, ABHD14B, CPS1, PNMA8B, TMPRSS15, DCAF15, HEATR1, TM9SF1, ANO2, PLEC, MACF1, KMT2C, ADGRV1, SYNE2, SCGB2A2, SZT2, PIH1D2, HKDC1, SV2A, ENPP6, KCNK15, RNF157, PPP4R4, PHF20, RDH5, EFCAB5, DNAH6, PRB2, EXD2, STAB1, ZNHIT6, LGALS9C, CLEC5A, CCNJL, POLE, MPP7, RPTN, CLCN2, CASP14, ZNF473, DZANK1, TMPO, SSBP3, OR8K1, VPS39, SALL4, MTERF2, TYW1, DPYS, CSPG4

Column: 43032_2023_1337_MOESM1_ESM.xlsx-Mutated_genes_in_each_group-VC05
Caption: gene expression protein and are predicted to affect the normal expression of the gene (**Supplementary materials**)  Supplementary file1 (XLSX 248 KB)
Genes (348): CTDP1, SLC35F3, ATL1, TECPR1, SCARA3, DOK7, SPMIP9, ALDH1A2, OR51Q1, ABCC9, BPTF, CASQ2, VPS13D, ZNF625, HDAC4, DBT, CNBD2, CLCA4, SYNE1, SLC11A1, PLD5, POC1A, GAD1, DFFB, S1PR5, SFMBT2, KRT7, UBXN11, IRS1, FAM161A, FKBP6, SERPINI1, PPP2R3B, ABCC6, SEC16B, PARG, NEDD4, ERV3-1, ARHGAP30, PRR12, KMT2E, ZDHHC21, DMXL2, ZNF160, IMPG1, HCFC1, QRICH2, SAMTOR, TRAF6, CFAP46, FNDC10, DHRS1, NAV2, RTKN2, VMA12, TRIP6, ZNF488, LAPTM5, IARS2, KIF9, EPCAM, SETD3, TTYH3, APOBEC3H, DCP1A, RUNX3, HOXC12, MOCS3, RABL6, GALNS, AGBL1, ADGRE5, SLFN11, FRAT1, CWF19L2, RPF2, CYB561D2, ARMH3, COL27A1, MYO3B, ACTC1, CSHL1, NSUN7, DNAH8, DCT, RSU1, PITPNB, FYCO1, NBEAL1, PTPRE, HTATIP2, EXOSC10, TTN, ZNF142, JHY, PCDH15, RBBP9, MYO18B, ADAT1, NEK3, SDK2, ACIN1, PTCH1, MATN1, ADCY3, ABCA8, PGAP2, GTF2H1, KIF19, PPIAL4G, ANO7, TTLL8, BBS1, SFI1, RHBDL2, PTPN13, NEFH, MMP8, ADGRB1, DGKI, KCNAB2, SHCBP1, BCL10, PCSK9, SH2D5, BFSP1, F13A1, GPR153, EHD2, TSLIG3A, MLLT10, HOMER3, RFX4, STAU1, VWA5B2, ZNF521, MCF2L, ATL3, KDM7A, NXF1, UBQLN1, ELFN1, SRRM2, GTSE1, CST5, DTX2, SMARCAL1, SPINK5, RIMBP3, PLEKHA5, ERO1A, GOT2, KCNN2, LGSN, SEMA3G, CCDC88A, PATZ1, MPND, FBLN1, PYHIN1, PPARGC1B, TBP, SLC18A1, DNAJC16, GALNT1, MYO1E, TMPRSS6, NCEH1, KRT24, AGMO, BMP7, MUC7, MDFIC, PCDHGA4, GSTM2, PLEKHA4, ARHGAP31, CD300LD, MAP3K21, GGT6, SPTBN5, AIFM2, ANKRD62, SULT1A1, MAP3K7, MARCHF4, LIPA, PRG4, EPB41L3, ASPSCR1, TXNDC11, EPHA8, ZNF490, SENP7, NPEPPS, NBPF9, CDYL, KCNG2, ANKRD1, CHPF, DDX60L, OTOF, MUC16, PLA2G12A, CDKL2, FASTKD2, LGALS1, SCRIB, CERKL, OR2T2, ATE1, IST1, AHNAK2, ZNF292, OPN4, BANK1, TSPAN18, ZNF701, ABCA2, ABCA6, GLIS2, PLEC, F2, CDC25B, PKD1L1, UTP20, PNLIPRP1, MYO16, FILIP1, DMBT1, KRTAP4-8, PRDM9, KTN1, ZFR2, SH3KBP1, RAET1L, PTPRQ, IKBKE, ELAC1, CFAP36, BCL2L14, GDAP2, INPP5J, OBSCN, OTOGL, TOMM70, F12, SALL1, MYO7A, NEB, PFKFB1, MOV10L1, KLK2, MIB2, THOC3, RWDD3, ADAMTSL1, ZHX1, RASAL2, UNC13D, CFAP206, SERPINA4, MYO18A, YLPM1, RBM34, RNF112, NCR3, SEC14L5, DUOX2, CMYA5, RSBN1L, AFAP1L1, AKAP3, PRAG1, DPYSL4, RIC1, CNOT9, PRRC2A, SRP72, OR13C2, MS4A8, PINX1, P4HA3, CBX2, GUCY2C, ZNF530, SP5, SPC24, FOXN1, AKAP13, DDX19B, CPSF6, SH3BP2, ZC2HC1C, KMT2C, LIMCH1, AQR, HIVEP2, UGT2B15, DNAI7, MNDA, ZNF503, ADGRE2, RNF182, ITPRID1, RIC8A, GFPT1, ZNF451, IMPDH1, ULK1, ADAM12, CSRNP1, PKN2, ANKS3, CBR4, FRAS1, ANKRD11, COL11A2, LRRC75A, APEX1, DCDC1, REV1, GFI1, ATG101, HSPG2, GABRR1, PRDM6, HMCN2, ARHGEF26, NPHP4, TRIM64B, OSMR, IRAK3, DEFB125, FAM174B, LENG1, IGFN1, KIF20A, ALKBH6, VPS37A, PRR4, SH3PXD2A, CACNA1E, RAD23A, HYDIN, DST, EIF5B, SLTM

Column: 43032_2023_1337_MOESM1_ESM.xlsx-Mutated_genes_in_each_group-VC06
Caption: gene expression protein and are predicted to affect the normal expression of the gene (**Supplementary materials**)  Supplementary file1 (XLSX 248 KB)
Genes (351): USP43, TMEM52, RNF10, H1-4, TNFAIP3, ATP1A4, ZNF195, PKD1, MTUS1, PRKCI, CSRNP1, FDXR, PPFIA2, KIF20A, JAK3, NOS3, KDM5B, SORBS2, MYH11, IK, NEK11, TTC12, ARHGEF5, CD7, OSBPL6, ADAMTS20, LAMC3, PASD1, AP1B1, EPB41L3, FAT1, THBS3, MFN1, TCF20, AMPD2, FUCA2, SPSB3, ABCC3, C17orf67, CRISP3, HDLBP, SLC30A10, RECQL5, MAMDC4, SH3PXD2A, NUS1, CPZ, PCSK4, ACTR3C, MC4R, CHIT1, POU2F1, ALPK2, ZBTB11, PPT1, ENPP5, PDIA5, MEX3C, REC8, KLK11, CCR7, OR7A10, MICALL2, OR2AK2, DNHD1, MUC19, CACNG6, NAE1, LHFPL6, TBXT, MMP19, SUPT20HL2, MATN2, FRMD1, ANXA7, SSH1, PTPRB, HSPG2, TTI2, LRRC45, CACNA2D2, BACE2, OGFR, FLT4, FHOD1, HERC1, EMC4, TTN, VSIG2, DSG2, IQGAP2, DOCK5, GPI, DEAF1, MACF1, DYRK4, PSG1, ALS2CL, CEP83, HTR1A, DDX25, SYNE3, MMP16, CRHR2, PCDHB10, CCDC42, PCDHA1, GASK1B, MAP7D1, QRICH2, WDR5, KIF18B, ZAN, TOP1MT, CORO1C, PRDM2, SULF2, MCAM, TRPM1, GRIN3B, SLCO1B1, PCCB, NOL8, NISCH, RBBP8NL, ACIN1, TMEM54, ITIH3, DQX1, VPS54, ZDHHC14, RNF20, CGB7, FAM174B, PLXNB1, PIK3C2A, KLHDC8A, NCOA6, EGFLAM, HEG1, PCK1, BEST4, COL6A3, ARL13B, NRCAM, PCDHA3, MYO19, LRRK1, PNISR, FCAR, IPO7, PLEC, H3-4, AKAP13, TRPM3, DNAI7, CHRD, PLD4, CCDC180, NBEAL2, TCHH, SLC11A1, AFF1, PRCD, GARIN5B, ENKUR, CCDC92, LEO1, MICALL1, MOCOS, OR10J5, SLC45A1, HEATR1, MAP3K12, TGM3, PTPN23, ADAMTS6, MEGF11, CABIN1, USH2A, RDH5, GAST, HSPH1, CDCA7, ITCH, SIPA1L3, ORMDL2, SHANK2, SLC35B1, GSTA4, FCER2, NUP35, SNX33, OR2M7, DENND2A, IFI44L, ATP2B3, TRIP10, NOTCH1, XIRP2, OBSCN, CFAP46, BCR, MACROH2A2, SI, XPO1, CDC37L1, SBF1, KCNH6, ATP2A3, NCOA1, AOC2, SLC25A26, PCDHA2, COASY, PDE4DIP, PRR22, MAP1A, PIK3C2B, PHF3, CRISP2, VEGFA, CRACR2A, UPF3A, MSH3, RNF214, FLG, SLC38A9, ACSM2A, CD248, TMC2, FIRRM, GLIS2, MMP12, PROP1, PPFIBP2, EPHA10, INTS3, HNRNPUL1, SLC39A10, GADD45B, CRAT, FNDC4, MRPL23, METTL21C, ZNF521, USP16, DNAH10, OR2AT4, PPHLN1, CAPSL, CLSTN1, SELENON, DOCK8, DMD, GLI3, PRKD1, EIF3H, ERCC6, LOXL2, CTR9, SLC29A4, DAB2IP, GTF3C1, RIN1, BIRC7, ALDH3B2, PDE6B, TYK2, EFHB, ANKZF1, CEP95, GASK1A, CD276, TPH1, RAPH1, PAGR1, IGSF9B, UGT2B11, RPL23A, NPTX2, PRAMEF4, CEL, ACAN, PROB1, HPDL, SRRM2, PNLIPRP3, EIF5A2, LRIG1, TRIOBP, BPTF, GET4, COL11A1, IGF2R, CPNE3, DNAI1, ZNF142, TNRC6C, RHOQ, COL4A4, GBP5, PRSS12, TDRD1, POMGNT2, ADAMTSL3, LFNG, ANKRD1, IST1, ATP1A3, FAT4, PTPRN, ZNF292, ZFHX2, ADGRL1, GUF1, CPS1, PAH, BAIAP2L2, HAPLN3, MKLN1, NKIRAS2, CNIH3, TEX36, RAB10, ZUP1, LARS1, TRPV1, ARHGEF7, TTLL10, NHERF4, ADPRHL1, CTNNA3, PTPN21, MYLK, FBXW12, GOLGA6L2, ERBB3, AKAP8L, SCARA5, ABCA7, ZNF431, NEB, DHX35, LRFN4, NT5DC4, CALD1, LGALSL, DNAH11, ARSI, OR5H15
